Paper: PMC11814534
Source: Rummagene, which extracts columns of genes from supplementary tables. Genes are given as human symbols even where the study used another organism, and not in the table's order.

Column: VRO2-12-e70007.nxml-TABLE_3-Competency_mean_score
Genes (5): C2, C3, C4A, C5, C6
